Paper: PMC7409486
Gene lists read by software from the paper's tables and supplementary files (Rummagene). Names were converted to human gene symbols, whatever the organism studied; row order is not kept.

Column: 13052_2020_Article_877.nxml--Gene
Caption: of imprinted genes involved in methylation also plays a role in tumorigenesis in HB [2**1**]  Changes in DNA methylation and the effects on HBRASSF1ASOCS1 [22–24]APC [25]HHIP [26, 27]P16MT1GNDRG2 [28]GPR180MST1ROCIAD2 [29]PARP6AFPKLK4MYCNPLAG1H19/IGF2IGFBP3
Genes (11): AFP, CDKN2A, GPR180, IGFBP3, KLK4, MST1R, MT1G, MYCN, PARP6, PLAG1, RASSF1
